Paper: PMC5542220
Source: Rummagene, which extracts columns of genes from supplementary tables. Genes are given as human symbols even where the study used another organism, and not in the table's order.

Column: oncotarget-08-45710-s002.docx-0-Gene_Symbol
Caption: in NOTCH signaling, cell proliferation, protein kinase binding, methyltransferase activity, and ubiquitin-dependent protein degradation (**Supplementary Table 1**)
Genes (63): HRAS, GNB1, SUPT16H, ICMT, CEP43, NUDC, HDGF, UBE2N, KAT2A, HSP90AA1, TYMS, TYW3, PRMT1, ACTB, BANF1, UBE2V2, H2BC12L, NTMT1, BAZ1A, E2F1, PRMT5, ZPR1, CHMP1A, TFDP1, HMGN2, RBBP7, PSMA7, ATP1A1, RBBP4, CCND3, PRMT7, CDC37, ZEB1, PSMC3, CDC42, PSMC1, PSMA5, METTL16, E4F1, PSMB10, SMARCD2, TRAF3, PSMD5, CTNNB1, PCNA, YWHAZ, DMAP1, PSMD12, HELLS, TACC1, TXNRD1, PGAM1, RRN3, SETD6, DVL1, NAP1L4, CCNE2, UBE2D3, PPME1, POLE3, SMYD5, BST2, MBD2
